Paper: PMC7203562
Gene lists read by software from the paper's tables and supplementary files (Rummagene). Names were converted to human gene symbols, whatever the organism studied; row order is not kept.

Column: gfz190_supplementary_data.docx-0-Gene
Caption: WI, USA. The primers used for polymerase chain reaction (PCR) amplification were equally efficient (**Supplementary data**)  Click here for additional data file
Genes (5): ALPL, SPP1, MGP, TAGLN, CNN1
